Source: Rummagene, which extracts columns of genes from supplementary tables. Genes are given as human symbols even where the study used another organism, and not in the table's order.

Genes (17): ABCA1, AKT2, BMPR2, CACNA1C, CASQ2, DMD, ELN, GCK, KCNH2, KCNQ1, MYH7, NOTCH1, PCSK9, PKP2, RYR2, SCN5A, SORT1
Column: cells-10-02558.nxml--Impacted_Mutated_Genes
Caption: significantly, and the cells exhibited a neuronlike morphology and the expression of neural markers (**Table 2**)  List of cardiovascular diseases modeled with human iPSCs or ESCsTBX20, GATA4LDLR, PCSK9CACNA1CTTN, TNNT2, LMNA, DESDMDPKP2KCNQ1RYR2CASQ2SCN5ANOTCH1ELNBMPR2TAZMYH7GCKAKT2PCSK9KCNH2ABCA1SORT1

Paper: PMC8533873
